Gene lists read by software from the paper's tables and supplementary files (Rummagene). Names were converted to human gene symbols, whatever the organism studied; row order is not kept.

Genes (576): ACIN1, ACTR1B, ADA, ADAM10, ADAM9, ADAMTS13, ADAR, ADGRE2, ADSS1, ADSS2, AICDA, AKT1, ALAS2, ANGPT1, ANGPT2, AP1B1, AP1G1, AP1M1, AP1M2, AP1S1, AP2A1, AP2A2, AP2B1, AP2M1, AP2S1, AP3D1, APC, AQP4, ARG2, ARHGEF5, ASS1, ATF1, ATF2, ATG12, ATG5, ATG9A, ATP1B3, ATP7A, AXL, B4GALT1, BANK1, BARX1, BAX, BCAP31, BCL10, BCL2, BECN1, BLM, BLMH, BLNK, BMI1, BMP4, BMP6, BMPR1A, BNIP3, BPGM, BRCA2, BTK, C1QBP, C1QC, C1QTNF5, C4A, C5AR1, C6, C8A, C8B, C8G, C9, CALCA, CALCR, CAMK2A, CAMK4, CANX, CARD11, CARD9, CASP8, CAV1, CBFA2T3, CBFB, CBLB, CCR7, CD164, CD226, CD276, CD3E, CD79A, CD79B, CD93, CDK1, CDK13, CDK6, CENPE, CFB, CFI, CFP, CHD7, CHIA, CHID1, CHRNA4, CHRNB2, CIAPIN1, CLEC4M, CLNK, CLTA, CLU, CNN2, COL1A2, CORO1A, CPLX2, CRCP, CRHR1, CRISP3, CRKL, CTNNBL1, CTSB, CTSC, CTSD, CTSE, CTSF, CTSH, CTSK, CXADR, CXCR3, CYBA, CYBB, CYFIP2, CYP27B1, CYSLTR2, DAB2, DCLRE1C, DDIAS, DDOST, DICER1, DNASE2, DOCK2, DOK2, DUSP3, DUSP4, DUSP6, DYNC1H1, DYNC1I1, DYNC1LI2, DYNC2H1, DYNC2LI1, DYNLL2, EBI3, EDA, EDN2, EFNA2, EGR1, ELK1, ELMOD2, ELP1, ENDOU, ENPP1, EPAS1, EPO, ERAP1, ERAP2, ERCC1, ERCC2, ESAM, ETS1, EXO1, EXOC6, EXOSC3, EXOSC4, EXOSC5, EXOSC6, EXOSC9, F11R, FAM20C, FANCC, FECH, FGF3, FGFR2, FKBP1B, FLVCR1, FOXJ1, FOXN1, FOXP1, FOXP3, FST, FYB1, FYN, FZD5, FZD7, FZD8, FZD9, GAB2, GAB3, GALNT2, GAS6, GCH1, GEM, GLI3, GLRX5, GNL1, GPAM, GPC3, GPR183, GPR65, GRAP2, GRB14, GRB2, GRB7, GTPBP1, HAND2, HCK, HCLS1, HDAC5, HDAC9, HELLS, HHEX, HIF1A, HIPK2, HMGB2, HOXA9, HOXB4, HPRT1, HRAS, ID2, IFI35, IFIH1, IGBP1, IK, IKBKB, IKBKE, IKBKG, IL10RB, IL12RB2, IL16, IL17RD, IL1B, IL1RAP, IL1RAPL2, IL20RB, IL2RB, IL2RG, IL36R, IL6ST, IL7R, ILF2, INHA, INPP5D, INS, IRAK1, IRAK3, IRAK4, IREB2, IRF2, IRF3, IRF5, IRF6, IRF7, IRF8, ITGA1, ITGA9, ITGAV, ITGB5, ITK, ITPKB, JAG2, JAK1, JARID2, JMJD6, KCNJ8, KIF11, KIF15, KIF18A, KIF22, KIF2C, KIF3A, KIF3B, KIF4A, KIT, KLC1, KLC2, KMT2A, KMT2E, KRAS, KYNU, L1CAM, LCK, LEF1, LGALS3, LGMN, LIG4, LMO4, LNPEP, LRRC17, LYL1, LYN, LYST, MAEA, MAG, MALT1, MAP2K1, MAP2K4, MAP2K6, MAP2K7, MAP3K7, MAP3K8, MAP4K2, MAPK1, MAPK10, MAPK11, MAPK7, MAPK9, MAPKAP1, MAPKAPK2, MARCO, MAVS, MBP, MECOM, MED1, MEF2A, MELK, MEN1, MERTK, MFAP2, MINK1, MIXL1, MKNK2, MLF1, MLH1, MSH2, MYB, MYD88, MYO1E, MYO1F, NBEAL2, NBN, NCF1, NCF2, NCK1, NCK2, NCKAP1L, NCOA6, NCSTN, NEDD4, NFATC2, NFKB1, NFKB2, NHEJ1, NKAP, NKX2-3, NKX2-5, NKX3-2, NLRC5, NLRX1, NOD1, NOD2, NPEPPS, NTRK1, NUB1, NUP85, ONECUT1, OSTM1, OTUD5, PAG1, PAX1, PAX5, PDE1B, PDE2A, PDE4D, PDIA3, PDPK1, PFDN1, PGM3, PI4K2A, PIK3C3, PIK3CB, PIK3CG, PIK3R3, PIK3R4, PIN1, PIP4K2A, PITX2, PKHD1L1, PKNOX1, PLEK, PLG, PMS2, PODXL, PODXL2, POU1F1, PPARG, PRDX1, PRDX3, PRELID1, PREX1, PRG4, PRKCQ, PRKCSH, PRKD2, PRKDC, PRKRA, PRKX, PSEN1, PSMB1, PSMB10, PSMB2, PSMB3, PSMB4, PSMB5, PSMB6, PSMB7, PSME1, PSME2, PSME3, PTAFR, PTBP3, PTPN1, PTPN11, PTPN22, PTPN6, PTPRC, PTPRO, PTX3, RAB27A, RACGAP1, RAG1, RAG2, RASGRP4, RB1, RBCK1, RELA, RELB, RET, RFXANK, RFXAP, RGCC, RGS1, RHOH, RICTOR, RILP, RIPK2, RIPK3, RIPOR3, RNF168, RNF8, ROCK1, RORC, RPS14, RPS19, RPS27A, RPS6KA1, RPS6KA2, RPS6KA3, RPS6KA5, RSAD2, RTKN2, RUNX1, RUNX2, S100B, S1PR4, SATB1, SBDS, SEC61B, SERPING1, SFRP1, SFRP2, SFXN1, SGPL1, SH2B2, SH2B3, SH2D1A, SH2D1B, SHH, SIGIRR, SIKE1, SIX1, SIX4, SKAP1, SKAP2, SKIL, SMAD3, SMAD6, SMARCA4, SNRK, SOD1, SOD2, SP1, SP2, SP7, SPON2, SPTB, SPTBN2, SRPK2, ST6GAL1, STAT1, STING1, STK3, STK4, STXBP2, STXBP3, SUMO1, SUSD2, SYK, TAB2, TAB3, TACC3, TAL1, TANK, TAP1, TAPBPL, TBK1, TBX1, TCF12, TCF21, TEC, TET2, TFEB, TGFB1, TGFB2, TGFBR1, TGFBR3, THBD, THOC5, TINAGL1, TIPE2, TLR2, TLR6, TLR7, TLR8, TLR9, TLX1, TMX1, TNFAIP1, TNFAIP3, TNFRSF14, TNFRSF1B, TNIP1, TNIP2, TP53, TPD52, TPO, TPP2, TRAF3IP2, TRAF6, TRIM32, TTC7A, TUBB, TXK, TXNIP, TXNRD2, TYK2, TYRO3, UBA52, UBA7, UBE2A, UNC93B1, UNG, USP18, VAMP7, VASP, VAV1, VCAM1, VPS33A, WAS, WNT1, WNT10B, WNT3, WNT4, WNT5A, XBP1, XRCC5, XRCC6, YTHDF2, ZBTB16, ZC3H8, ZC3HAV1, ZFAT, ZFP36L1, ZFPM1
Column: pone.0108001.s004.pdf-0-stickleback_gene_name
Caption: immune genes [44] [45], resulting in a list containing 1067 putatively immune relevant genes (**table S4**)  Putative immune system related genes in three-spined stickleback. Gene names were obtained either via the ensembl biomart filter, querying the Homo sapiens transcriptome for genes belonging to ”immune system process” (GO:0002376), or via a published list containing immune genes identified in cod (Gadus morhua) and pipefish (Syngnathus typhle).(PDF)  Click here for additional data file

Genes (795): ACIN1, ACTR1B, ADA, ADAM10, ADAM17, ADAM8, ADAM9, ADAMTS13, ADAR, ADGRE2, ADORA3, ADSS1, ADSS2, AICDA, AIMP1, AIRE, AK7, AKIRIN2, AKT1, ALAS2, ANGPT1, ANGPT2, ANK1, ANXA1, ANXA3, AP1B1, AP1G1, AP1M1, AP1M2, AP1S1, AP1S2, AP1S3, AP2A1, AP2A2, AP2B1, AP2M1, AP2S1, AP3B1, AP3D1, APC, APOB, APP, AQP4, AQP9, ARG2, ARHGEF5, ASS1, ATF1, ATF2, ATG12, ATG5, ATG9A, ATM, ATP1B1, ATP1B2, ATP1B3, ATP6V0A2, ATP7A, AXL, B2M, B4GALT1, BANK1, BARX1, BAX, BCAP31, BCL10, BCL11A, BCL2, BCL2L1, BCL6, BDKRB2, BECN1, BLM, BLMH, BLNK, BMI1, BMP4, BMP6, BMPR1A, BNIP3, BNIP3L, BPGM, BRCA2, BTK, C1QBP, C1QC, C1QTNF3, C1QTNF4, C1QTNF5, C3, C4A, C5, C5AR1, C6, C7, C8A, C8B, C8G, C9, CACNB4, CALCA, CALCR, CAMK2A, CAMK4, CANX, CARD11, CARD9, CASP3, CASP8, CAV1, CBFA2T3, CBFB, CBLB, CCNB2, CCR6, CCR7, CCR9, CD164, CD226, CD276, CD3E, CD4, CD74, CD79A, CD79B, CD8A, CD8B, CD93, CDK1, CDK13, CDK6, CENPE, CERT1, CFB, CFI, CFP, CHD7, CHIA, CHID1, CHRNA4, CHRNB2, CHST3, CHUK, CIAPIN1, CLEC4M, CLNK, CLTA, CLU, CMKLR1, CNN2, COL1A1, COL1A2, COLEC12, CORO1A, CPLX2, CRCP, CREB1, CREBBP, CRHR1, CRIP2, CRISP3, CRKL, CSF1R, CSK, CTNNBL1, CTSB, CTSC, CTSD, CTSE, CTSF, CTSH, CTSK, CTSS, CXADR, CXCL12, CXCL8, CXCR3, CXCR4, CYBA, CYBB, CYFIP2, CYP19A1, CYP27B1, CYSLTR2, DAB2, DCLRE1C, DCTN1, DCTN6, DDIAS, DDOST, DICER1, DNAJA3, DNASE2, DNM2, DOCK2, DOK2, DUSP3, DUSP4, DUSP6, DUSP7, DYNC1H1, DYNC1I1, DYNC1I2, DYNC1LI2, DYNC2H1, DYNC2LI1, DYNLL2, EBI3, EDA, EDN2, EDNRB, EFNA2, EGR1, EIF2AK2, ELK1, ELMOD2, ELP1, ENDOU, ENPP1, ENPP2, EOMES, EP300, EPAS1, EPHA2, EPHB3, EPO, ERAP1, ERAP2, ERCC1, ERCC2, ESAM, ETS1, EXO1, EXOC6, EXOSC3, EXOSC4, EXOSC5, EXOSC6, EXOSC9, F11R, FAM20C, FANCC, FECH, FGF10, FGF3, FGFR2, FKBP1B, FLVCR1, FN1, FOS, FOXJ1, FOXN1, FOXP1, FOXP3, FST, FYB1, FYN, FZD5, FZD7, FZD8, FZD9, G6PD, GAB2, GAB3, GALNT2, GAS6, GATA2, GCH1, GCNT3, GEM, GLI3, GLRX5, GNL1, GPAM, GPC3, GPR183, GPR65, GRAP2, GRB14, GRB2, GRB7, GTPBP1, GZMB, HAND2, HCK, HCLS1, HDAC4, HDAC5, HDAC9, HELLS, HHEX, HIF1A, HIPK1, HIPK2, HMGB1, HMGB2, HOXA9, HOXB4, HPRT1, HRAS, HRH2, HYAL2, ID2, IFI35, IFIH1, IGBP1, IGF1R, IK, IKBKB, IKBKE, IKBKG, IL10RB, IL12B, IL12RB2, IL15, IL16, IL17D, IL17RA, IL17RD, IL1B, IL1RAP, IL1RAPL1, IL1RAPL2, IL20RB, IL2RB, IL2RG, IL36R, IL4R, IL6ST, IL7R, ILF2, IMPDH1, INHA, INHBA, INPP5D, INS, IP6K2, IRAK1, IRAK3, IRAK4, IREB2, IRF2, IRF3, IRF4, IRF5, IRF6, IRF7, IRF8, ITCH, ITGA1, ITGA5, ITGA6, ITGA9, ITGAV, ITGB1, ITGB5, ITK, ITPKB, JAG1, JAG2, JAK1, JAK2, JAM2, JAM3, JARID2, JMJD6, JUN, JUNB, KCNJ8, KIF11, KIF15, KIF18A, KIF22, KIF23, KIF26A, KIF2C, KIF3A, KIF3B, KIF3C, KIF4A, KIF5A, KIFAP3, KIT, KLC1, KLC2, KLF2, KLF6, KMT2A, KMT2E, KRAS, KYNU, L1CAM, LCK, LEF1, LGALS1, LGALS3, LGALS8, LGMN, LIG4, LMO4, LNPEP, LRRC17, LRRC8A, LYL1, LYN, LYST, MAEA, MAG, MALT1, MAP2K1, MAP2K2, MAP2K4, MAP2K6, MAP2K7, MAP3K7, MAP3K8, MAP4K2, MAPK1, MAPK10, MAPK11, MAPK14, MAPK7, MAPK8, MAPK9, MAPKAP1, MAPKAPK2, MARCO, MASP1, MAVS, MBP, MECOM, MED1, MEF2A, MEF2C, MELK, MEN1, MERTK, MFAP2, MINK1, MITF, MIXL1, MKNK2, MLF1, MLH1, MPZL2, MSH2, MSN, MST1R, MYB, MYD88, MYH9, MYL11, MYO1E, MYO1F, MYO9B, NBEAL2, NBN, NCAM1, NCF1, NCF2, NCK1, NCK2, NCKAP1L, NCOA6, NCSTN, NDRG1, NECTIN1, NEDD4, NFATC2, NFKB1, NFKB2, NFKBIA, NHEJ1, NKAP, NKX2-3, NKX2-5, NKX3-2, NLRC5, NLRX1, NOD1, NOD2, NOTCH1, NPEPPS, NTRK1, NUB1, NUP85, ONECUT1, OPRD1, OPRK1, OSBPL1A, OSTM1, OTUD5, PAFAH1B1, PAG1, PAK1, PAK2, PANX1, PAX1, PAX5, PBX1, PCID2, PDE1B, PDE2A, PDE4B, PDE4D, PDGFB, PDIA3, PDPK1, PFDN1, PGLYRP2, PGM3, PI4K2A, PIAS1, PIK3C3, PIK3CB, PIK3CG, PIK3R1, PIK3R2, PIK3R3, PIK3R4, PIN1, PIP4K2A, PIP5K1C, PITX2, PKHD1L1, PKNOX1, PLEK, PLEKHA1, PLG, PMS2, PODXL, PODXL2, POU1F1, POU2F2, PPARG, PRDX1, PRDX3, PRELID1, PREX1, PRF1, PRG4, PRKCA, PRKCB, PRKCD, PRKCE, PRKCQ, PRKCSH, PRKD2, PRKDC, PRKRA, PRKX, PRLR, PSEN1, PSMA4, PSMA6, PSMB1, PSMB10, PSMB2, PSMB3, PSMB4, PSMB5, PSMB6, PSMB7, PSMB8, PSMB9, PSMD11, PSMD4, PSME1, PSME2, PSME3, PSME4, PSTPIP1, PTAFR, PTBP3, PTEN, PTGDR2, PTGER4, PTK2B, PTPN1, PTPN11, PTPN2, PTPN22, PTPN6, PTPRC, PTPRO, PTX3, RAB27A, RAB7A, RAC1, RACGAP1, RAG1, RAG2, RASGRP4, RB1, RBCK1, RBM15, RELA, RELB, RET, RFX1, RFX7, RFXANK, RFXAP, RGCC, RGS1, RHOH, RICTOR, RILP, RIPK2, RIPK3, RIPOR3, RNF168, RNF8, ROCK1, RORC, RPA1, RPL22, RPS14, RPS19, RPS27A, RPS6KA1, RPS6KA2, RPS6KA3, RPS6KA5, RSAD2, RTKN2, RUNX1, RUNX2, S100B, S1PR4, SATB1, SBDS, SCG2, SEC61A1, SEC61B, SEMA7A, SERPING1, SFRP1, SFRP2, SFXN1, SGPL1, SH2B2, SH2B3, SH2D1A, SH2D1B, SH3GL2, SHH, SIGIRR, SIKE1, SIX1, SIX4, SKAP1, SKAP2, SKIL, SLC11A2, SLC16A1, SLC16A3, SLC25A38, SLC3A2, SLC7A10, SLC7A9, SMAD3, SMAD6, SMARCA4, SNRK, SOCS1, SOCS3, SOD1, SOD2, SOX4, SP1, SP2, SP3, SP7, SPI1, SPON2, SPTB, SPTBN2, SRC, SRF, SRPK1, SRPK2, ST6GAL1, STAR, STAT1, STING1, STK3, STK4, STXBP2, STXBP3, SUMO1, SUSD2, SWAP70, SYK, TAB2, TAB3, TACC3, TAL1, TANK, TAP1, TAPBP, TAPBPL, TAX1BP1, TBK1, TBKBP1, TBX1, TCF12, TCF21, TCF3, TEC, TESC, TET2, TFEB, TFRC, TGFB1, TGFB2, TGFBR1, TGFBR2, TGFBR3, THBD, THBS1, THOC5, THRA, TINAGL1, TIPE2, TLR1, TLR2, TLR5, TLR7, TLR8, TLR9, TLX1, TMX1, TNF, TNFAIP1, TNFAIP3, TNFRSF14, TNFRSF1B, TNIP1, TNIP2, TNRC6C, TP53, TPD52, TPO, TPP2, TRAF2, TRAF3IP2, TRAF6, TRIM25, TRIM32, TRPM4, TSHR, TTC7A, TUBB, TUSC2, TXK, TXNIP, TXNRD2, TYK2, TYR, TYRO3, UBA52, UBA7, UBE2A, UNC93B1, UNG, USP18, VAMP7, VASP, VAV1, VAV3, VCAM1, VEGFA, VIPR1, VPS33A, VTN, WAS, WNT1, WNT10B, WNT2B, WNT3, WNT4, WNT5A, XBP1, XRCC5, XRCC6, YES1, YTHDF2, ZBTB16, ZC3H8, ZC3HAV1, ZEB1, ZFAT, ZFP36L1, ZFPM1
Column: pone.0108001.s004.pdf-0-human_gene_name

Genes (48): ACIN1, AP3D1, ATG12, C4A, C6, CHD7, COL1A2, CYSLTR2, DAB2, DUSP6, EDN2, EGR1, ELMOD2, EXOSC5, F11R, FGFR2, IL6ST, ITGA1, JAG2, JAK1, KLC1, KMT2A, LYST, MALT1, MAP4K2, MECOM, MINK1, MKNK2, NCOA6, NLRC5, PDE1B, PFDN1, PIK3CB, PIK3CG, PKHD1L1, PODXL, PRDX3, PREX1, PRKDC, PTPN1, RICTOR, ROCK1, SFRP2, SKIL, TGFB1, TGFBR3, TINAGL1, ZC3HAV1
Column: pone.0108001.s007.pdf-0-gene
Caption: detect parasite genotype dependent differences in host gene expression-levels (figure 2, table S6 and **S7**)  Differentially expressed immune-related genes in gill tissue of G. aculeatus. Shown are differentially expressed genes and their corresponding treatment, including FPKM values for control (control_val) and treatment (treatment_val). The log2-fold change shows if there is up- or down-regulation of a given gene due to the parasite treatment. Only significant differences shown.(PDF)  Click here for additional data file

Genes (634): AADACL2, AARSD1, AASS, ABI3BP, ABL2, ABR, ACAP1, ACE, ACIN1, ACP1, ACSL4, ACTA2, ACTN2, ADAM19, ADAMTS1, ADAMTS2, ADAMTSL4, ADGRA2, ADGRD1, ADGRL4, ADPRHL1, AFF4, AK1, AKAP11, AKAP9, ALDH1A2, ALDH3B2, ALPL, AMD1, ANAPC16, ANKIB1, ANKRD11, ANXA9, AOC2, AP3D1, APPL2, ARHGAP24, ARHGAP31, ARHGAP40, ARHGEF11, ARHGEF17, ARHGEF26, ARID3A, ARMC9, ARPC3, ARRDC2, ASB5, ASH1L, ASL, ASPN, ATG12, ATP2A3, ATP2B4, ATP5PO, ATP8A1, B3GNT2, BAG3, BANF1, BAZ2B, BCKDK, BCL9, BDH1, BICC1, BIRC6, BLOC1S1, BLTP1, BLVRB, BOLA2, BPNT1, BRD4, C19orf53, C1D, C4A, C6, CAD, CCDC142, CCDC32, CCDC80, CCDC88C, CCNL1, CD44, CDC42BPA, CDC42BPB, CDH11, CDH5, CEBPB, CEBPD, CELSR1, CEMIP, CEMIP2, CEND1, CEP290, CEP350, CETN3, CHD3, CHD6, CHD7, CHD8, CHGA, CIAO2B, CIART, CIB1, CIC, CILP, CILP2, CISD3, CKAP5, CKLF-CMTM1, CKMT1A, CLIC4, CLOCK, CMIP, CNOT1, CNOT6, COA6, COL11A2, COL16A1, COL1A2, COL21A1, COL22A1, COL24A1, COL4A1, COL4A2, COL5A1, COL6A1, COL6A3, COL6A6, COL7A1, COL8A2, COQ5, CORT, COX7A2L, COX7C, CPED1, CREM, CRIPT, CSTA, CTBS, CYP1B1, CYP26C1, CYP8B1, CYSLTR2, DAAM2, DAB2, DAPK3, DAXX, DBI, DCUN1D1, DHTKD1, DIO3, DISP1, DLC1, DMD, DMXL1, DMXL2, DNAAF9, DNAJC19, DOCK10, DOCK7, DOHH, DPP7, DPY30, DPYSL3, DSC1, DST, DUSP1, DUSP5, DUSP6, DUSP8, DYNLL1, DYSF, EBF3, ECM1, ECRG4, EDN2, EDNRA, EEF1AKMT2, EFEMP2, EGR1, EHF, EIF2AK3, EIF4G3, EIF5B, ELK3, ELL2, ELMOD2, ENTPD1, ENTPD3, EPHA3, ERBIN, ERGIC1, ERRFI1, EVC2, EXOC1, EXOSC1, EXOSC5, EZH1, F11R, F8, FAM167B, FAM193A, FAM32A, FAR1, FAT1, FBN1, FBN3, FCSK, FER1L6, FERMT2, FGFR2, FGFR4, FGL2, FHL5, FHOD1, FILIP1L, FKBP5, FLI1, FLII, FLT1, FNBP4, FOCAD, FOSL1, FOXK1, FREM1, FRK, FRMD4A, FRZB, FSTL3, FUNDC1, FUT4, FZD1, GAK, GALM, GALNT16, GAPVD1, GCNT1, GLB1L, GLI2, GNGT1, GOLGA2, GPATCH8, GPC4, GPX3, GSE1, GTF2H5, H2AZ2, HELZ, HGS, HIGD1A, HIVEP1, HM13, HNRNPUL1, HOOK3, HSD3B7, HTT, HUWE1, IDH1, IER3IP1, IL6ST, INPP4B, INPPL1, IRAG1, ITGA1, ITGA2, ITGA4, ITGA8, ITGB2, ITIH5, ITPR2, ITPR3, JAG2, JAK1, JMJD1C, KAT6B, KCNB1, KDM6B, KDR, KEAP1, KHDC4, KIAA1217, KIF1B, KLC1, KLF13, KLF9, KLHL30, KMT2A, KRI1, KYAT1, LAMA2, LAMA3, LAMA4, LAMB2, LAMC3, LAMTOR4, LCP2, LENG8, LITAF, LLPH, LMOD1, LOX, LOXL1, LOXL4, LRP4, LRRC14B, LRRC32, LRRC39, LRRK2, LSM1, LSM6, LTBP1, LTBP3, LUM, LYST, LZIC, MACF1, MAD2L2, MADD, MALT1, MAP3K6, MAP4K2, MAST2, MATR3, MCEE, MDN1, MECOM, MEGF8, MET, METTL5, MGP, MGST1, MIB1, MIB2, MINK1, MKNK2, MMP2, MMP9, MORC4, MRC2, MRPL14, MRPL18, MRPL28, MRPL33, MRPS10, MTMR11, MTMR4, MYBPC1, MYCBP2, MYL7, MYLK, MYO1B, MYO1D, MYO5C, NAA10, NACC2, NAPSA, NAV3, NCOA6, NDRG2, NDUFA1, NDUFA12, NDUFA13, NDUFB1, NDUFB2, NDUFB3, NDUFB8, NDUFS6, NEB, NEDD4L, NF1, NFATC3, NHSL1, NID2, NLRC5, NRK, NUAK1, NXF3, NYNRIN, OBSCN, OCRL, OGT, OLFML1, OLFML2A, ORMDL3, OSBPL8, PALD1, PANK4, PAQR5, PARP4, PCDH12, PCDH20, PCF11, PCK1, PCNX1, PCTP, PDE1B, PDGFRA, PDGFRB, PDLIM2, PDS5B, PFDN1, PFDN5, PHEX, PHKA1, PIGN, PIK3C2A, PIK3CB, PIK3CG, PKD1, PKHD1L1, PKN2, PLCB2, PLCB4, PLCE1, PLEKHA6, PLEKHG4B, PLOD2, PNISR, PNPLA2, PODXL, POLR2A, POLR2I, POLR3K, PPM1J, PPP1R15B, PPP2R3A, PPP2R5C, PPT2, PRADC1, PRDM16, PRDX3, PRELP, PREX1, PRKDC, PRKN, PRR14L, PRRC2B, PSENEN, PSMA3, PSMA8, PTPMT1, PTPN1, PTPN9, PTPRB, PTPRD, PTPRJ, PTPRK, PWP2, PXDN, RABGAP1L, RALGAPB, RAPGEF1, RAPGEF6, RASSF6, RBIS, RBM45, RECK, REEP5, RERE, RGL1, RGL2, RGS5, RHPN2, RICTOR, RIN3, RIPOR1, RMDN2, RNF19B, RNPEPL1, ROCK1, RPA3, RPL22L1, RPLP2, RPS29, RPTOR, S100A1, SAFB, SAMD10, SAMSN1, SARNP, SBNO2, SCARA3, SCARF2, SCTR, SDC2, SDHAF2, SEC16A, SELE, SELENBP1, SEMA3D, SEMA4C, SESN1, SF3B5, SFI1, SFPQ, SFRP2, SFSWAP, SH3BP1, SH3BP2, SH3PXD2B, SHANK2, SHROOM3, SIK1, SIK2, SKIL, SLC16A2, SLC1A5, SLC25A43, SLC38A10, SLC38A2, SLC7A8, SLC9A5, SLCO2A1, SLIRP, SLIT1, SLIT2, SLIT3, SMIM15, SMIM7, SMIM8, SMOX, SMTN, SNRNP27, SNRNP70, SNRPD2, SNRPE, SNX33, SNX9, SORBS2, SORBS3, SOS1, SPCS1, SPCS3, SRCAP, SREBF2, SRSF5, SRSF7, STK17B, SULF1, SULT1E1, SULT6B1, SUMO4, SUPT5H, SUPT6H, SYNE3, TARBP1, TARS1, TATDN3, TBC1D1, TBC1D7, TBCB, TCAF1, TCERG1, TECPR2, TEP1, TF, TG, TGFB1, TGFB1I1, TGFBR3, THOC2, THOC7, TIE1, TIMELESS, TIMM8A, TIMM9, TIMP3, TINAGL1, TIPRL, TJP3, TK2, TMA7, TMC8, TMEM18, TMEM256, TMOD1, TNNC1, TNPO1, TOP2B, TOR1B, TPPP3, TRIM63, TRRAP, TSC22D3, TTC14, TTC32, TTC36, TTN, TXNDC17, TXNL4A, UBE3B, UBL5, UBP1, UBR4, UCP2, ULK2, UQCR10, UQCRB, USO1, USP24, USP34, USP9X, USPL1, UTRN, UXT, VHL, VIT, VPS13A, VPS13C, VPS13D, VWF, WASHC4, WASL, WDFY3, WDFY4, WDR90, WSB2, XRN2, XYLT2, YEATS4, YTHDC1, ZBTB20, ZC3H11A, ZC3HAV1, ZCCHC8, ZCRB1, ZFC3H1, ZFHX3, ZFHX4, ZFP36, ZNF521, ZNF593, ZNF711, ZNFX1, ZZEF1
Column: pone.0108001.s003.pdf-0-gene
Caption: 1246 unique genes in gill and 691 in head kidney tissue (table S2 and **S3**)  (PDF)  Click here for additional data file

Paper: PMC4177871
